Paper: PMC12118716
Source: Rummagene, which extracts columns of genes from supplementary tables. Genes are given as human symbols even where the study used another organism, and not in the table's order.

Column: 44303_2024_41_MOESM3_ESM.pdf-0-Unnamed_4
Genes (35): ACTA2, ACTR3, AHNAK, ALB, CLCA1, COL1A2, COL6A2, COL6A3, DES, DHX15, EEF1A1, EPPK1, FGB, FLNA, FLNC, GAPDH, GEN1, HSP90B1, HSPG2, IQGAP1, KRT18, LMNA, PLEC, RPL10A, RPL3, RPS26, RPS3A, SMTN, SYNM, TLN1, TNS1, TPM2, TPR, TRIM28, VIM

Column: 44303_2024_41_MOESM3_ESM.pdf-1-HNRNPUL2
Genes (37): AHNAK, ATP1A1, ATP2A2, CALD1, CFB, CLCA1, CLTC, COL1A2, COL6A2, CORO1A, EHD2, FLNA, FLNC, GBP1, GSN, HNRNPM, KHSRP, KIF5B, LMNA, MARCKS, MUC2, MVP, MYH11, MYH9, PLEC, RPL27, SMC3, SMTN, SYNM, TCOF1, TF, TPM1, TPM2, TPSB2, TRIM28, TUBB4B, VCL

Column: 44303_2024_41_MOESM3_ESM.pdf-2-VIM
Genes (34): ACTA2, ACTR3, ALB, CALD1, CBR1, COL6A1, COL6A2, COL6A3, CTSG, DES, EEF1A1, EHD2, EPPK1, FLNA, FLNC, HSP90B1, KIF5B, LMNA, LMO7, MAP4, MUC2, MYH11, MYH14, NONO, NUMA1, PPA1, PRELP, RPL10A, TAGLN, TCOF1, TF, TLN1, TPM1, TPR

Column: 44303_2024_41_MOESM3_ESM.pdf-3-CALD1
Genes (37): ACTA2, ACTG1, AHNAK, ATP2A2, COL1A1, COL6A2, COL6A3, DES, ENO1, FLNA, FLNC, GAPDH, GBP1, GSN, HSPA5, HSPG2, IQGAP1, KHSRP, KIF5B, MVP, MYH11, MYH14, PDLIM1, PLEC, PLS1, RPS3A, SMC3, SORBS1, SPTAN1, SYNM, TAGLN, TNS1, TPSB2, TUBB4B, VCL, VIM, XRCC5

Column: 44303_2024_41_MOESM3_ESM.pdf-4-TAGLN
Genes (18): ACTG1, ENO1, FLNA, GSN, HSP90B1, KRT18, LPP, MYH14, MYL6, NONO, PALLD, PDLIM1, PPA1, RPL27, RPL3, SPTAN1, TRIM28, XRCC5

Column: 44303_2024_41_MOESM3_ESM.pdf-6-Unnamed_4
Genes (17): ACTA2, ATP2A2, COL6A3, CTSG, EEF1A1, ENO1, FGB, GEN1, HSP90B1, IQGAP1, KIF5B, LMNA, MVP, MYH11, MYH14, MYL6, NONO

Column: 44303_2024_41_MOESM3_ESM.pdf-7-PLEC
Genes (9): PLEC, SMTN, SORBS1, SYNM, TLN1, TPM2, TRIM28, VCL, VIM

Column: 44303_2024_41_MOESM3_ESM.pdf-8-Unnamed_4
Genes (18): ACTA2, ATP2A2, CALD1, COL1A1, COL6A1, COL6A3, ENO1, FLNA, GEN1, HNRNPM, HSP90B1, LMNA, LPP, MYH11, MYH14, MYL6, NONO, PLEC

Column: 44303_2024_41_MOESM3_ESM.pdf-9-PLEC
Genes (11): PLEC, PPA1, SMTN, SORBS1, TAGLN, TLN1, TPM1, TPM2, TRIM28, VCL, VIM

Column: 44303_2024_41_MOESM3_ESM.pdf-10-Unnamed_4
Genes (8): COL1A2, CTSG, EEF1A1, EHD2, EPPK1, GEN1, LMNA, PRELP

Column: 44303_2024_41_MOESM3_ESM.pdf-11-Unnamed_4
Genes (19): AHNAK, ATP2A2, COL6A3, FLNA, GEN1, HSP90B1, IQGAP1, LMNA, MYH11, MYH14, NONO, PLEC, PPA1, SMTN, SORBS1, SYNM, TLN1, TPM2, VCL

Column: 44303_2024_41_MOESM3_ESM.pdf-13-Unnamed_4
Genes (18): ACTA2, ACTN1, ACTR3, AHNAK, ATP2A2, COL1A1, COL6A1, COL6A3, ENO1, GEN1, HNRNPM, HSP90B1, IQGAP1, KIF5B, LMNA, LPP, MYH11, MYH14

Column: 44303_2024_41_MOESM3_ESM.pdf-14-NONO
Genes (10): NONO, PLEC, PPA1, SMTN, SORBS1, SYNM, TLN1, TPM2, VCL, VIM
